Source: Rummagene, which extracts columns of genes from supplementary tables. Genes are given as human symbols even where the study used another organism, and not in the table's order.

Genes (12): KLF4 GAPDH SNAI1 POU5F1 CDH1 GADD45A CDKN1A ZEB1 CDH2 SOX2 NANOG MKI67
Column: ott-11-6197.nxml--Gene
Caption: Primers used in this studySNAI1ZEB1CDH1CDH2MKI67GADD45ACDKN1AOCT4SOX2KLF4C-MYCNANOGGAPDH

Paper: PMC6163012
